Paper: PMC11548906
Source: Rummagene, which extracts columns of genes from supplementary tables. Genes are given as human symbols even where the study used another organism, and not in the table's order.

Column: gox-12-e6288-s008.pdf-0-SDC_8_DIFFERENTIALLY_EXPRESSED_GENES_IN_LIPEDEMA
Genes (28): ACP5 ACTG2 ADA2 ADAMDEC1 BCAT1 BICC1 C1QA C1QB C1QC C1R C1S C2 C3AR1 CCDC184 CCL22 CD14 CD163 CD209 CD4 CD68 CD84 CENPV CFB CHI3L2 CMTM3 CNN1 CPA3 CPVL

Column: gox-12-e6288-s008.pdf-3-RASL10B
Genes (24): BCAT1 C1QB CD163 CD209 CD84 DPP6 ERBB4 HBG2 LUM SBSPON SCHIP1 SCN7A SEMA6D SHTN1 SLC12A2 SLC29A3 SLC37A2 SLC43A3 SLCO2B1 SMTN TM4SF19 TREM2 UGT1A7 VSIG4
